Paper: PMC9592993
Source: Rummagene, which extracts columns of genes from supplementary tables. Genes are given as human symbols even where the study used another organism, and not in the table's order.

Column: DataSheet1.docx-1-Oligo_name
Caption: Click here for additional data file
Genes (5): CXCL10, CXCL8, GAPDH, IFNB1, TNF
